Paper: PMC10511411
Source: Rummagene, which extracts columns of genes from supplementary tables. Genes are given as human symbols even where the study used another organism, and not in the table's order.

Column: 41467_2023_41562_MOESM5_ESM.xlsx-Hoja1-gene
Caption: data on the effect of tumor progression in global T cell phenotypes determined by scRNA-seq**1**  Supplementary Data 1
Genes (1443): PYHIN1 CCDC107 JUND DGKD TMCO1 SNX17 TERF2IP PIK3IP1 FKBP2 RPL7A DUSP4 NAP1L4 RPL35A RPS25 CHST12 TUBB4B EGLN2 IL2RB RGS14 KLRF1 CNN2 ATP5MK ANXA1 STK17A RSL24D1 ANKRD11 FOSL2 POMP ITM2B TSC22D3 CSNK2B MRPL10 RPS7 SEPTIN9 SP110 MYADM BPTF RHOC SERTAD1 MACF1 RAB1B FGFR1OP2 TPR RPLP0 KLRK1 LNPEP REEP5 ADRB2 GRAMD1A YBX1 RABL6 CDKN1B CMTM3 GNB1 SRSF5 ASAH1 JADE2 MAPK1 PSMA5 P4HB BCL7C GCSAM DBI NUCKS1 SELENOF OFD1 ARPC5L KRTCAP2 PPP1R35 TMED4 NLRC3 EEF1A1 RNF167 KPNB1 MRPS34 TAF10 PARVG AHNAK NCOR2 CMC1 C21orf91 PDCD7 BRD4 LMAN2 TBX21 SLC75A1 POLR3GL HMGB2 GNAI2 RPL4 RPL7L1 IRF3 CALM1 TLN1 DDX39A PTPRCAP EVL RASA2 SAMD9L RAP1A ELOB TMED2 HNRNPUL2 RAB29 FCGR3A ARHGAP25 PLEK ZFP36 ASH1L HLA-DQA2 ATP5MG CCL5 BCL2A1 MATK PIP4K2A SIRPG ROCK1 STK10 RNF19A TRIM28 TAGAP CHCHD2 SLFN5 BST2 EIF4H ANXA6 CD74 ARL6IP5 YWHAB MRPL51 KDELR2 KIR3DL2 DYRK1B TADA3 JPT1 SERINC1 MT-CO1 TMC6 JUNB XRN1 TIGIT HMOX2 PRKCB BLOC1S1 RBX1 RPS28 RPL18A SNTB1 EIF4G2 TC2N IKZF1 KDM5A ARHGAP9 UBB MT-ND2 RIPOR2 MT-ATP6 CASP1 RSBN1L EML4 SRSF7 AMZ2 NELFCD CD44 HLA-DMA NDUFB1 ANKRD12 SLA TOMM20 TRADD FUS CYCS HERPUD1 DNAJA1 ISG20 EPS15 POLR2G CORO1A PMAIP1 NCBP2AS2 TOB1 SLC7A5 RPS2 UBA52 SERPINB6 SH2D1A TBC1D10C STOM SMARCA5 RPS26 CD164 UBE3A CD8B SELENOH SASH3 C12orf75 CTR9 CD96 GOLPH3 PCMT1 HNRNPK BLOC1S4 CDK13 HSPA5 PIK3R1 BRD7 NOSIP ARHGEF3 PDE7A HLA-A STK39 RPL19 GGA1 NFKBIZ ZYX ANKRD13D RBMS1 MRPL43 LBR IKZF3 MYL12A RMND5A ELL2 FMNL1 RO60 RELB PRMT2 HNRNPL DBF4 MAP3K8 PYCR2 SLC38A1 CDK5RAP3 PSMA7 EVI2B MYO9B RPS17 COPE DUS1L THEMIS AUP1 OASL G6PD HMGN3 ENC1 KLRB1 COX7C DUSP2 HNRNPF RESF1 ZBTB7A PSME1 FAU DCXR UBC DSTN RPL34 NCOR1 IL6ST CD6 LIME1 LY6E CCL4L2 HNRNPM SENP6 NT5C CXCR4 FTH1 NHERF1 EIF4EBP2 RPL37 NEDD9 IFI16 IL2RG YPEL5 DTHD1 ATP5MC3 HSP90AB1 APBA2 OPTN H2AC6 KAT6B FLI1 ICAM3 PARP10 PRRC2C F2R CYBA GNB2 SERF2 LCP1 NME2 PPIB NINJ1 RPL9 PTP4A2 SRSF2 RNPEPL1 SF1 SFPQ MGAT4A LDLRAP1 TMBIM6 FXYD5 SRGN ODF2L TAP2 SSU72 TBCB CST7 S100A6 EIF4B RALGAPA1 HLA-C DUSP1 MBD2 COMMD8 RNF113A ZC3H12A FKBP11 CSF1 LYN CAPZB CCNL1 URI1 TXNIP NDUFA3 ADGRE5 XCL2 ADAM8 DYNLL1 SIRT7 RPS20 EIF4A2 G3BP2 EIF4A1 RABGAP1L NKG7 CCPG1 VAMP8 GIT2 TMSB10 TCF25 RPL10A REX1BD BRD2 DEK LAPTM5 NDUFS5 OAZ1 TM9SF3 NDUFA13 POLR2L GGA2 TMEM109 PDE4D POLD4 RPS3A LSM2 EFHD2 VPS28 TMEM107 CISD3 SLK CD2 GIMAP6 CMC2 LGALS1 BTG2 KDM6B HNRNPH3 DENND1C HUWE1 GPR68 RNF44 ALKBH5 EEF1D PSMA2 HCST KHDRBS1 ATRX BTN3A2 CPNE1 PTGER4 MYO1F RPL23 SMARCA2 H1-10 CASK FAM50A KLF13 TGFB1 TRMT112 RPL26 BIRC3 NDUFAF3 APOL6 PPP1R15A KIR2DL3 ITM2A PURA FAM177A1 DPYD WDR83OS TXNL4A ANAPC11 SNTB2 SUPT20H RPS15A SRSF9 TSC22D4 IFNGR1 PELI1 RPL22 BTN3A1 NDUFC2 MLLT6 CSNK1D RPS3 ITGAL OSTF1 ARHGDIB PTPN4 ARF1 FOSB ATP6AP1 RBM8A FOXP1 VOPP1 UQCRQ RPS6KA3 PDIA6 GABARAPL1 BANF1 EIF3L GOLGA7 CDK17 AP3M2 PTPRE RPS16 RSRC2 DECR1 HSPA1B ZAP70 CYLD PPIG RPL38 BOD1L1 PAPOLA HNRNPA2B1 S100A4 CDK2AP2 CTDNEP1 ARIH1 RPS5 GNG5 HOPX BTF3 FCMR TAGLN2 PHB1 DRAP1 PDE3B RBM39 HSPA9 TWF2 ARID4B TNFSF12 PKN1 AIP SYNE2 CTLA4 RHOG CLK1 SIRAL2 NACA PRPF38B SLC38A2 LENG8 CNPY2 CCR6 CTSW SMDT1 FASTK MAPK1IP1L MAP1LC3B PRDM1 CCNDBP1 LMAN1 ATP5ME YPEL3 DDX46 GNAS IQGAP1 PRMT1 TGFBR3 SNRPB BTG1 DIAPH1 TNFRSF1A SNRPF RBM38 LIMD2 DHRS7 LYST ARHGAP26 ARAP2 LPXN SLC25A6 RPS23 M6PR SIPA1 NIN RPL28 ATP6V0C PSMB8 NPM1 CSDE1 LTB MT-CO3 STUB1 SH3BGRL3 RCSD1 CANX GLIPR1 SYTL2 TNFRSF4 ARHGAP45 SERINC3 CD3D EIF4G1 SON MCTP2 PSMD8 IER2 RNF213 ARPC1B KCNA3 EEF1B2 ZFP36L1 MBP GUK1 RAC1 UBE2B PCBP1 CBLB SYAP1 PER1 PTGDR PYCARD H4C3 MYLIP MAPRE2 RBIS ECHDC1 IL16 CD3G ACTG1 H1-2 EIF3K PLEKHJ1 HCLS1 GPI UQCRB IFI27L2 PDCD4 SEPTIN1 CDV3 CARD16 MSN NAA38 ITK DNAJC1 SBDS UBN1 EIF4A3 SKAP2 PPP1R2 ATP5MC2 ACTR2 IFNG TACC1 PCNP CD5 STK4 ARHGAP4 ALOX5AP UBE2M PHIP ARHGAP30 IFITM1 DDX17 DEF6 PDCD1 HSPA1A APOBEC3C FGR ZFAND5 NDUFB7 TAF7 COPS9 TMEM203 FGD3 SMIM19 ECH1 ATP5F1D CSRNP1 PATL2 GMFG TYROBP TIPARP PCM1 MT2A FLNA MXRA7 CIAO2B PRF1 CHMP4A BUD31 MICOS13 SEPTIN2 ARID5B TXN HLA-DRB1 SMG1 ITGB7 PSIP1 UBE2D3 RPL37A CDK9 SLA2 GRK6 EHD1 GZMK LSM14A AEBP2 PDIA3 C12orf57 SQSTM1 EIF1 PLAAT4 CEP350 VPS13C DNAJB1 OXNAD1 CELF2 STIM2 MYL12B RPS21 PPIA ARIH2 RPL3 CSNK1G2 TMA7 BUB3 S100A11 RBM3 HLA-DPA1 OGT CMPK1 PLP2 P2RY11 PPP2R5C INTS6 COMT FNTA TRIM4 UTRN SOCS3 TNFAIP8 RPSA PARP8 HSP90B1 PLAC8 SKAP1 GPR174 SYTL1 KIAA0040 PSMA6 ACTR3 ZEB2 RPL21 PRNP ITSN2 TRIP11 CNBP HSP90AA1 MAGED2 ATP6V1G1 SURF4 SHFL LCK RPL32 KLRC3 ANKRD10 RPLP2 HLA-F RPL18 DENND2D MZT2B N4BP2L2 CD63 TOMM6 TUBB RPS14 DDIT4 ABCB1 LAT RGS19 FLOT2 WIPF1 HIF1A VCP MAP4K1 APRT LAMTOR1 RPS15 DAD1 HLA-E AKNA KMT2E TSPYL2 TBCC H3-3B PFN1 TMEM123 DDX39B ARID5A SLC25A5 PLAAT3 TALDO1 NCK1 DNAJC8 OST4 TMEM230 VIPR2 COMMD7 SYTL3 CD53 PHF3 DMTF1 HLA-DRA MT-CYB EEF2 JUN CCDC85B PPP2R2B CCNH IDI1 WAS HNRNPU RBCK1 MYBL1 PUF60 IRF9 RACK1 CFL1 RSRP1 FCRL6 SF3B1 CD244 GZMB LDHA YWHAQ SMARCC2 RBL2 EZR RPL14 SRRM1 PTPN7 TOX APMAP MT-ND4 PPP1CA RPL35 SEPTIN6 IL7R STAT4 SBNO1 AP2S1 BAZ1B MIF PCBP2 RHOT2 TARDBP RPL17 RPL8 RNASET2 NDUFB2 RUNX3 UBALD2 H2AX CAST GYG1 PAXX RTKN2 RPL23A ITGB1 PPP1R12A XCL1 ZNF638 ATP2A3 GOLGA4 C1orf21 UBL5 TMEM35B CAMK4 SNRPN CAB39 ARRDC1 CYTH4 DDX24 CALM3 NFKBIA RALGDS CD300A RORA RPS27A CTBP1 LEPROTL1 CHD9 KLRC4 SDAD1 TNFAIP3 ATP8A1 CREB1 AOAH HLA-DQA1 UQCR10 TENT5C SPON2 MIDN TSPO LDHB CHKB SLAMF7 GADD45B ZNF655 METRNL GPSM3 GNPTAB ARGLU1 XRCC5 IRF2 BMI1 RPL29 CRTAM USP36 TNFSF14 KLF6 PIK3CD ATF6B PRKCH DCTN2 ETFA SNRPD3 FERMT3 FBXW5 TMEM179B SCAND1 ACTB FBXW7 ANKRD44 INPP4B RANBP2 APOBEC3G FAM120A RBBP6 CFLAR MPHOSPH8 MTDH RPA2 RPS8 NR4A2 CYTH1 TUBA1A VPS37B APBB1IP CCR7 RECQL FNBP4 NLRC5 MORF4L1 ANP32B RNMT RPS13 SET VIM ARF6 UCP2 PARK7 TGOLN2 ELF1 CSK TMED9 NDUFB8 RSL1D1 SRRM2 ERGIC1 PDLIM2 EEF1G PTPN22 KLRD1 CD160 RAD21 GIMAP7 CORO1B SUZ12 IFITM3 CKLF CAP1 TCF7 BCAS2 MT-ND1 SYNRG ORAI1 RNF220 NDUFA12 TNF CD52 MT-ND3 UBE2S AKAP13 NAP1L1 PRPF8 TLE5 PPAN SAMHD1 LARP4B RHBDD2 NDUFB10 TPST2 LAG3 RPS6 BRK1 SHISA5 KRT10 SEC61B RPL12 SYNGR1 EWSR1 YTHDC2 RPS4X RPS12 KLRG1 TMSB4X LITAF NDUFA7 SSBP4 DDX6 CTSC CDC42EP3 PDAP1 ST13 TASOR AIF1 ATP5F1E HDAC1 PARP1 MGST3 VPS13B RPL5 GLS CD55 YWHAZ CREM BIN1 LPCAT1 ARPC3 ZNF22 RGS1 PTMA CUL3 LAMTOR4 ADD3 THAP11 EIF3E IDH2 ATP5PF MT-ND4L SFT2D1 PTPN6 SLAMF6 RAB11B DYNC1H1 HSPD1 SUN2 KLRC2 PTP4A1 PGAM1 VASP HLA-DQB1 DCAF5 CCL3 ALDOA ID2 RASAL3 ENO1 PDS5A MYCBP2 S1PR5 RHOA DDOST CD27 SMC3 B2M BCAP31 MRPL20 TRAF5 ARHGAP15 ANXA2 THRAP3 MYL6 TMEM248 KIR3DL1 PPP4R3A WBP2 STAM ARLN ST3GAL1 EPC1 ITGA4 PLEKHF1 NSMCE3 PHYKPL PIM1 SAT1 RNF166 RPS24 STK17B RPL27 SMCHD1 GZMA CHURC1 RPL36AL ERCC5 ACTN1 LGALS3 PREX1 RWDD1 RUNX1 CNOT1 PECAM1 CHCHD10 CDK6 RNF187 SH2D2A PPP4C TMEM50A EIF2S3 OGA CLEC2B IKZF2 PPP6R1 CENPT C1orf162 HMGN4 KMT2A ABI3 HNRNPD USP11 GPR183 ZBP1 PSME2 SEMA4D DAXX FASLG DOK2 HNRNPA0 METTL23 MESD RPS29 NSD3 HMGB1 HSPE1 RPL10 DNMT1 TAF15 RIOK3 SRSF3 RPL7 NEDD8 BCLAF1 RPL41 HLA-DRB5 GPS2 SF3B2 MAT2B CCDC12 LY9 CCDC88C GZMM TNKS2 PPDPF TPT1 RBM26 ATP5MF TNFRSF1B FGFBP2 TRAPPC1 IL32 FOS NSA2 SIT1 PRKACB EMP3 ABLIM1 RAB5IF ATP5IF1 HNRNPA1 RPS9 BAX RAB8B MT-ND5 GNLY CXCR3 CYBC1 ACTN4 GSTK1 GSK3B AKAP9 VAMP2 PRP4K NDFIP1 TMBIM4 LAMP1 RAC2 RAB37 TCIRG1 LYAR ARL4C MRPL41 CCND2 RPL36 RPL31 H3-3A SAMD3 SLC2A3 LMNA FLT3LG LEF1 ZNF331 TTC38 TOMM7 RPL39 PGK1 NDUFS6 ZNF148 CD99 PTPRC ACAA2 COMMD4 TUBA1B CAPN12 SELENOW HP1BP3 HNRNPDL CARD11 BHLHE40 KLF2 NAPA IDS NDUFA1 TRIR YME1L1 IL10RA ATF7IP CAPNS1 ABHD17A AMD1 DYNLRB1 CD3E DGKZ SELENOK BIN2 RGCC RPL13A SYNE1 TMEM59 EIF5 CD37 GIMAP1 SARAF E2F4 TOP1 RPL13 ATP6V0E1 BZW1 SIK3 SH3BP1 S100A10 CD247 SF3B5 RAB27A RNASEK TTC19 RPS10 MARK3 STAMBPL1 KIF21A CYB561D2 RPS18 LCP2 NUCLEOLIN TGFBR2 GSTP1 UBE2V1 HERPUD2 SSR4 SLC4A1AP NDUFA11 USP4 CHD1 PSMB10 ARL6IP1 LRBA COTL1 RPL15 PSTPIP1 RABAC1 PRDX5 IFITM2 FOXP3 WDR1 PKM CD81 NKTR CSTB CD8A CIRBP PPP1R11 ERN1 CLK2 CHMP1B RALBP1 SDHA RPL27A CCL4 JMJD6 SDHAF2 TMEM259 RPS27L TAP1 GIMAP4 PIK3AP1 RPL11 CYRIB SESN3 FYN PRR13 CXCR6 TMEM258 COX4I1 CITED2 PABPN1 PFDN5 BRD10 IRF1 RPLP1 BSG PAK2 GZMH PNRC1 RAB9A GON4L TPM3 ARMH1 SNRPD2 SPCS2 TIA1 PSMB9 BDP1 SETD5 RPL36A GIMAP5 XBP1 DGCR6L FNBP1 REL ANTKMT IMP3 RASSF1 TIMP1 SRSF1 RPS4Y1 SKP1 SUB1 SIDT1 ADGRG1 PRRC2B TPI1 HEXD NUMA1 AGTRAP PHF14 LYPLA2 MAL CTSD EIF3G KPNA2 ITGB2 PASK NFATC2 FAM111A SRRT SAMD9 USP15 UHMK1 ARID1B IQGAP2 DYRK2 CYFIP2 TAX1BP1 GATA3 HLA-DPB1 RPS27 SELPLG PPA1 MT-ND6 MCUB RPS19 SSR1 RGS10 LAX1 PITPNC1 JAK1 TRIM22 GFUS DDX21 RPL6 DOCK8 DNAJB6 RNF115 TRAF3IP3 GAPDH EMB XPO1 TMC8 GNG2 GPAA1 MT-ATP8 USP25 GTF2A2 NUFIP2 WDR33 ANKHD1 TAPBP RPL30 POLR1H MCL1 DDX5 CLIC1 RCAN3 ARHGDIA MBNL1 SELL SLC44A2 MXD4 ZBTB38 ATP5PO FBL NELL2 EIF3F S100A8 SELENOS NCR3 GPR65 FKBP8 TNFRSF25 FYB1 SPSB3 SEPTIN7 PRELID1 RNF125 CD69 ITGAD EOMES PSD4 ST8SIA4 SPINT2 CRIP1 H1-4 ACAP1 CEMIP2 CALR ANKRD36 SAP18 HSPH1 PBXIP1 ADD1 LASP1 GBP5 EIF3H ARPC2 RPS11 PMS1 PTBP3 DDX3X LSP1 RAB2A MT-CO2 HLA-B PDE4B RPL24 PPP3CC MAP2K2 TUBA4A NUCB2 ATM UBASH3A ZFP36L2 NOP53 ETS1 CD7 SPN GABARAPL2 PABPC1 MAF1 HINT1 ARPC4 AQP3 BATF SIGIRR ANXA5 UPF2 GLCCI1 TSEN54 SPOCK2 PPP1R18 FTL COMMD6 MICOS10 NR3C1 SAP30BP IFRD1 UBE2L6 LBH RAB5C LRRFIP1 USP28 AGGF1 PSENEN SLC2A4RG

Column: 41467_2023_41562_MOESM9_ESM.xlsx-Sheet1-gene
Caption: large T cell clones that could be leveraged for MFC immune monitoring. Among the 6**5**  Supplementary Data 5
Genes (640): SF1 EIF4B PYCARD PBDC1 DYNLL1 TCF25 H2AZ1 MED10 IL32 PAG1 LAG3 RPS27A H1-3 PPP2R5C IFITM3 HSP90B1 PTDSS1 PSMB6 RPSA ZNF428 PPA1 BCL2 INPP4B TNFRSF1B TGFB1 SLC2A3 PPP1R2 C12orf75 NAP1L1 NECAP2 SUPT4H1 REEP5 TESPA1 RTF1 GSTP1 SRGN CRIP1 EMP3 H3-3A GABARAPL1 ATP5MK ATP5ME COX17 PLP2 RPLP1 HSPA5 CNOT1 FLNA TRAT1 TMEM59 OSTF1 RIPOR2 RNASET2 RPS4Y1 EIF3H CHST12 MYDGF EIF3L IFNGR1 LDHB TMEM109 PSMD8 APMAP S100A11 XCL2 ARIH2 HSP90AB1 RNF166 SERF2 C1QBP PAXX TSEN54 ARPC5L SH3GLB1 NDUFB2 GPR183 SF3B6 SF3B5 FCRL6 HADHA CCNDBP1 SRPK2 SATB1 ARF1 CCDC107 BZW1 HSPA1B CYBA UBE2L3 SERINC5 TYROBP DOK2 CNN2 HMGN3 LEF1 SASH3 SNRPB VPS37B ZEB2 POMP SERP1 RPS3A IQGAP2 RABAC1 LSP1 RPS16 PTPN4 IPCEF1 PSMB8 GZMH MYC RNF181 PLAAT4 NFKBIA CYRIB IDH2 SEPTIN6 ATP6V0B RPL9 NDUFB7 MYL6 GNG2 S100A6 HSPA8 RIOK3 ANP32B COPE PLEKHF1 FTL IRF1 RPS12 ITGAL CFLAR CIB1 HLA-A RAB27A CCR7 FYB1 CAST JPT1 PSME2 FOS FOXP1 RGS10 FYN H3-3B SAMD3 BEX4 ST13 CTSC OTUB1 SERTAD1 PATL2 RORA RPS2 COX8A PPIB HNRNPA1 SYPL1 ICAM2 WDR83OS EEF1G SELL AOAH BHLHE40 PYHIN1 SREK1IP1 RNF115 AUP1 CD53 MAML2 FXYD5 HLA-DRB1 IL6ST TUBB4B FKBP11 NOSIP ZNF683 SNRPB2 PELI1 LY6E ADRB2 CD3D RSL1D1 UPP1 TNFAIP8 PPP1R12A UQCRQ R3HDM4 LTB MYO1F RPS20 HLA-DRB5 RPS13 TRMT112 AHNAK CSNK1D HSPB1 ATG2A UBC DDX39A PDE3B RPS25 PIK3IP1 BACH2 RNF167 CD320 JUNB ZBTB38 ARHGAP15 RAB5C NACA LITAF ACTG1 NHERF1 GPX4 TXN NAPA HOPX CD99 PPDPF DSTN RACK1 SARAF CFL1 IDS NDUFA1 RPLP2 S100A10 MCUB SYNE1 AKAP9 ZBP1 SH2D2A CAMK4 TOMM5 BAX SELENOT PMAIP1 FKBP2 S1PR5 PTPN7 ITGB1 VPS26A YWHAQ TCF7 TMEM50A HERPUD1 CDC42EP3 TPI1 SON PSMB9 GNLY PSMB10 PPP3CC GNG5 REL LAPTM4A APOL6 C12orf57 TPM3 MATK ABLIM1 EEF1A1 COX5A SAP30BP BTG2 PIM2 CEMIP2 NSA2 METRNL C1orf21 PRP4K DGKA F2R PBXIP1 PPP1CA GZMB HSPE1 IFITM2 MRPL41 MGST3 POLR2L HLA-DRA PTP4A2 SSR4 MRPL10 BSG C1D IQGAP1 MYO1G CD48 CALR FOSL2 COX7C IL7R RPS6 MAP3K8 SPON2 SUB1 TBCB ID2 LAMTOR1 BIRC3 CTSW DNAJC3 PFDN2 HLA-C RASSF1 TGFBR2 DCTN3 KCNA3 RPL7 CAPN2 LGALS1 HSP90AA1 RPS18 AQP3 ARL4C PRF1 ABHD17A RCAN3 RBM39 TSTD1 RPS8 ENY2 JMJD6 SLC75A1 CCDC12 PRDX5 CDK17 S100A9 CLEC2B TFDP2 ACTB SEC61G B2M IFIT3 TGFBR3 KCNAB2 CIRSR RAB1B CD52 HSPA1A SMDT1 TLN1 IFITM1 XBP1 AKNA EBP TAOK3 PSMA3 ARF6 DNAJC1 ISG15 DNAJB6 AREG PTPN22 MAL PTPRCAP MTPN TUBA1A BTG3 NPM1 THEM4 UBE2L6 CD63 ERN1 AGTRAP SPTBN1 PRKCB CD8B HLA-DPA1 ABI3 PDIA6 ADD3 NDUFA6 SPN PRDM1 BRK1 PARP8 CLIC1 DIP2A PLIN2 RPL8 CXCR3 FTH1 PSMB3 LIMD2 PLEK UBE2E3 SRRT RPS14 ACTN4 DERL2 HLA-B LAMTOR5 RNF213 UBB RPS4X ITGB7 LDHA LCP1 ARPC3 EEF2 RABGAP1L RAB2A RAB5IF CD74 IMPDH2 CD27 SFXN1 RBX1 GZMA S100A4 ANXA1 PRSS23 NFATC2 EEF1B2 PABPC1 KLF2 CCL4 CDK2AP2 GPR65 NKG7 ARHGDIA KRTCAP2 TXNIP ZNF331 TUBA1B ALOX5AP PIK3R1 THOC3 FBXW5 RPS15A BCL11B SEC61B TOB1 DNAJA1 PSMA6 RPS5 HLA-DQA2 PSME1 PIM1 LMAN2 PDIA3 ELOVL1 ZBTB1 ELOB CASP1 ALKBH7 ROCK1 SEPTIN7 ATP8A1 SPCS3 SAP18 MAP1LC3B SYTL3 EMC7 AKIRIN2 SIRPG APOBEC3C RPS11 TSPAN32 BTN3A2 MAD2L2 ZNHIT1 HMGB2 RHOA HSPD1 ANXA2 SYAP1 CCL3 NOP53 MSN PASK OASL PTPRE DRAP1 COX5B CDKN1B RUNX3 RAP1B OXNAD1 FCMR TBPL1 CCDC85B NCR3 ELOC MYL12A LYAR RALY CCL5 DERL1 DUSP1 CARD16 TNFRSF25 SIRT2 DBI TMED9 OAZ1 RPS19BP1 PRR13 SPCS2 TMCO1 ADRM1 COX6A1 SEC11C S100A8 ARF5 GZMM TMSB4X NELL2 RAB14 FLT3LG ARPC2 LDLRAP1 TTC38 PRELID1 TNF STOM SRP14 EIF2S3 BIN2 ZFAND2A RAB9A IFIT2 ADGRG1 KLRD1 BUB3 HMGB1 SDF2L1 ATP2B4 CALM1 TMEM123 RBM8A BATF SGTB DDOST SPINT2 DHRS7 TPST2 TMEM9B GLIPR2 UBE2A NDUFA3 PSMA7 PGAM1 RPL5 PPP1R18 CMC2 COX7B EIF3E MYL12B FCGR3A TPT1 USP10 COG3 EEIG1 GBP5 MBP SLA2 CASP4 CMC1 HLA-DQA1 RPS28 CD55 RPS9 APOBEC3G LRRFIP1 CD247 ANXA5 GLIPR1 PET100 C1orf162 NCF1 TMA7 LEPROTL1 SNX9 RPLP0 HINT1 NAA38 UBL5 IFI27L2 HLA-DPB1 GYG1 ZFP36L2 BEX2 AKAP13 ARRB2 FGFBP2 HCST GUK1 NDUFA12 NDUFB10 CCNI AIF1 SEPTIN9 CD28 SH3YL1 RPS23 STMN3 CLIC3 ADGRE5 TERF2IP SH3BGRL3 ITGB2 EFHD2 SYNE2 SAMHD1 HLA-F PPIA BUD31 HLA-E BBLN GDI2 SCP2 TUBA4A KMT2E MIEN1 CYC1 TNFSF8 CBLB SPSB3 CD8A IL16 XCL1 SIGIRR KLRG1 CD3G ATP5F1E GAPDH TRABD2A CST7 PTGDR PFN1 MT2A SELENOS NDFIP1 RAB29
